Paper: PMC5725717
Source: Rummagene, which extracts columns of genes from supplementary tables. Genes are given as human symbols even where the study used another organism, and not in the table's order.

Column: MMI-106-861-s012.xlsx-6-S_cerevisiae_common_name
Caption: Supporting Table 7  Click here for additional data file
Genes (8): NGDN, IL2RG, ALG1, PPAN, NIP7, NOP16, PEX5, RRP15
